Paper: PMC6536382
Source: Rummagene, which extracts columns of genes from supplementary tables. Genes are given as human symbols even where the study used another organism, and not in the table's order.

Column: v1.xml-Table_E2-Unnamed_0
Genes (9): IL10, IL13, IL17A, IL2, IL4, IL5, IL6, IL7, SI
